Source: Rummagene, which extracts columns of genes from supplementary tables. Genes are given as human symbols even where the study used another organism, and not in the table's order.

Genes (42): ACE, ADD1, ADRB1, ADRB2, AGTR1, APOB, APOE, CBS, CETP, CFTR, COMT, CTLA4, CYBA, DRD3, EDN1, EGFR, ELAC2, FABP2, FGFR4, FUT2, GNAS, HTR1B, HTR2A, IL10, IL1B, IL6, LDLR, LEPR, LIPC, LPL, MMP1, MMP2, MTHFD1, MTHFR, NOS3, PLAU, PON2, RET, RNASEL, TGFB1, VDR, VWF
Column: 1471-2156-11-51.nxml--Gene
Caption: polymorphisms that were significantly different (p = 0.05) between individuals of different origins (Table **3**)  Population Caucasian allele frequencies stratified by self reported region of ancestryLEPRRNASELAPOBCTLA4AGTR1DRD3FABP2ADD1ADRB2FGFR4EDN1HTR1BEGFRCFTRPON2LPL9p21RETADRB1PLAUMMP1VWFHTR2AMTHFD1LIPCMMP2CYBACETPELAC2ENOSF1/TYMSFUT2LDLRGNASCBSIL1BNOS3TGFB1TNFaIL6IL10MTHFRACEAPOECOMTVDR

Paper: PMC2908055
